Gene lists read by software from the paper's tables and supplementary files (Rummagene). Names were converted to human gene symbols, whatever the organism studied; row order is not kept.

Genes (22): USP1, USP11, USP13, USP14, USP15, USP17L2, USP21, USP22, USP24, USP26, USP27X, USP29, USP3, USP33, USP34, USP36, USP37, USP39, USP46, USP48, USP51, USP54
Column: 41467_2022_29846_MOESM4_ESM.xlsx-Figure_1a-e_g-Unnamed_63; 41467_2022_29846_MOESM4_ESM.xlsx-Figure_1a-e_g-Unnamed_76

Genes (60): ABCA1, ABCC3, ABLIM1, ACLY, APRT, ASAP1, BIN1, BMP2, CD68, CDH12, CDKN2B, CGA, CPA4, CRIM1, CTH, CYFIP2, EIF2A, FOXQ1, GCLM, ITGA5, KPNA1, KRT8, LOXL2, MAP2K6, MLH3, MUC13, MYPN, NEDD4, NFE2, NNMT, PFKM, PLEKHH1, QSOX1, RAB1A, RABL6, RAI14, RASGEF1B, SCARA3, SCARA5, SEMA3A, SH3GL2, SLC1A1, SLC7A11, SLC9A6, SNX12, ST3GAL2, TCEA3, TCIM, TMEM38A, TSPAN8, TXNIP, TYMP, USH1C, USP22, UST, VANGL1, VGLL3, ZNF184, ZNF385A, ZNF664
Column: 41467_2022_29846_MOESM4_ESM.xlsx-Figure_3a_c_e-g-Unnamed_1

Paper: PMC9023467
